Paper: PMC8706479
Gene lists read by software from the paper's tables and supplementary files (Rummagene). Names were converted to human gene symbols, whatever the organism studied; row order is not kept.

Column: nanomaterials-11-03233.nxml--Unnamed_0
Caption: 3 HCC patients were analyzed by fluorescence-activated cell sorting (FACS) for contaminating non-CAF cells (**Table 1**)  Analysis of FACS results for epithelial, stemness, and mesenchymal markers of CAFs isolates from HCC primary tumors of three patients (P1, P2, P3)AFPCD13CD44CD90CD133CD151EpCAMOV6
Genes (6): AFP, ANPEP, CD151, CD44, PROM1, THY1
